Gene lists read by software from the paper's tables and supplementary files (Rummagene). Names were converted to human gene symbols, whatever the organism studied; row order is not kept.

Genes (9): HTRA2, FRMPD3, NHERF1, PDZD2, PATJ, MAGI1, PDZK1, LNX1, GORASP2
Column: pnas.2310914120.sapp.pdf-0-Unnamed_0

Genes (6): CD9, SDC4, CD63, SDC1, SDC3, CD81
Column: pnas.2310914120.sapp.pdf-0-Unnamed_8

Genes (7): CD63, CD9, SDC2, CD81, SDC4, SDC3, SDC1
Column: pnas.2310914120.sapp.pdf-4-Unnamed_0

Paper: PMC10515165
